Paper: PMC12661044 (part 10 of 12)
Gene lists read by software from the paper's tables and supplementary files (Rummagene). Names were converted to human gene symbols, whatever the organism studied; row order is not kept.

Column: 41598_2025_23435_MOESM9_ESM.xlsx-GDSC_PDX_TCGA_CYTOi_EM_S2-Gene_Symbol; 41598_2025_23435_MOESM9_ESM.xlsx-GDSC_PDX_TCGA_CYTOi_EM_S4-Gene_Symbol
Genes (678): SULF2 CYFIP1 ANGPT1 RAB31 CFL2 SRGN TCF4 PXDN ALDH1A1 PIK3AP1 SPRY2 SEMA3A CD72 TENT5A IGLL1 SPINT1 GSN SNX9 GIMAP2 SMARCA1 LGALS1 NTN4 PSMB9 PTGFRN POU2AF1 CD55 CTNNA1 TNC FKBP10 LAPTM5 LUM RGS16 SH2D3C MYLK IL1B PRR15 AKNA LAPTM4B ACTN1 FOXQ1 PLOD2 SNAI2 MIMS2 NRROS NQO2 CAMK2N1 PTPRC PIK3CG TCEAL9 LGALS3 CAPG LRP11 NIBAN2 SHROOM3 SRPX PDLIM1 TNFAIP8 TUSC3 TEX19 VIM EAF2 SRPX2 ARHGAP32 SACK1H RAC2 SERPINE1 VPREB3 TMEM51 FOS THAP10 IRF8 ST6GALNAC2 POGLUT3 IGF2BP2 TNFRSF12A KRT80 MLF1 GBP3 CNN3 WDFY4 HVCN1 TEAD4 NME3 NPDC1 PRSS23 ME1 VRK1 FERMT3 ARMH1 CCND1 TMBIM1 SLAIN1 SYCP2 HSPA1A SERPINH1 ASRGL1 GALNT18 SERPINE2 GPX2 GPRC5C SP110 FAT1 TES IRF6 S100A10 VSNL1 SOWAHC ID1 S100A2 CLEC2D ANXA3 HSPA1B PCBD1 FUCA2 SLA FAT2 CDC25A PARVA LAMB3 SLC16A3 TESC RIN2 CD3D DUSP5 NEXN RAB34 P2RX5 SQSTM1 COL5A2 PLAT MATN2 IFITM2 CTSZ TUBB6 MDK MPZL2 ALDH3A2 SERPINB6 KRT5 ADGRA3 LMNA EPPK1 LAMB2 CLIC3 CDH13 CD276 CTDSPL CFH ACTA2 CTSV PIR PPARG IFI16 COL4A1 CXCR4 P4HA2 BIN2 KRT6B RBM47 RASSF2 ARHGDIB NT5E DCK OCIAD2 TNNT1 LGALS3BP HTRA1 YBX3 FOXC1 FOSL1 RASAL3 PCDH9 FSTL1 APBB1IP IFIT1 MND1 RND3 CYB5A TRIP6 GCSAM KRT7 NFIB CAPN2 NLRC3 NCKAP1 PSMB8 ATP8B1 SNX7 STEAP1 CST3 EPHA2 SRXN1 AHR TBC1D10C ANK3 DOCK10 HSPA2 MYOF SUSD3 EMP2 DKK1 ITGB1 NECTIN2 SDC4 OASL TOM1L1 GYPC EML6 EGR1 WWTR1 DOCK11 GJB5 TGFBI LAMC1 EPCAM SIX4 PTPN22 CORO1A MECOM DDR1 SVIL LY6K LY75 TNFRSF21 MGLL COL17A1 GRAP ADORA2B EVI2B EFEMP2 FOXF2 TMEM131L F3 KRT19 CCN1 KRT13 ADAM9 RAB17 MARCKS GPNMB RCSD1 AP1M2 SELENOP HTATIP2 CTTN FNDC3B ANXA2 AVPI1 SYTL2 S100A13 RTL8C CD59 NID2 IRAG2 PLPP3 GLI3 LIMCH1 NQO1 GNA11 TIMP3 GTF2IRD1 AKR1C2 PALLD ELF3 CDCP1 KRT8 FLI1 CKAP4 FHL2 EXT1 AGR2 FBXO32 MMP14 PMEPA1 SPINT2 BLM CDC42EP3 MSN GALNT11 ATF5 MEST RRAS SPATS2L EFEMP1 ADRB2 CEP15 PLOD1 WIPF1 EMB PIM2 PHLDA1 INHBB SSBP2 ENAH KRT18 SVIP ZEB1 DHRS3 CAST TRAF3IP3 CDCA7 SERPINB3 ARHGAP30 TLCD1 RASEF MYO1B EMP1 RNF130 DEF6 MMP10 IGFBP6 PRKCZ ITGAL BLVRA ATP9A ICA1 COL4A2 GNG12 WWC1 SERINC2 PMP22 RIMS3 NMU CHST2 C1R CD44 AJUBA NCF4 BASP1 RAB25 KLF4 RNF128 ASPH RAI14 KRT17 SEC11C KRT14 DOCK8 PLAUR ESRP2 ST6GAL1 NRIP1 RAB13 GULP1 SHTN1 EVL FCRLA BAMBI ADGRA2 MT1E CD83 DLK2 C19orf33 ITGA6 HLA-DPB1 CD9 IL13RA1 LITAF IER3 COL8A1 SACS DSG2 C3 STARD10 BEX1 RHOD PYGL PRKAG2 S100A7 PPM1H ATP1B1 PLBD1 BEX2 LARP6 LMO2 TNFAIP3 YAP1 NUPR1 C1S GBP1 CD151 PDLIM4 DDX60 ARHGEF10 ZCCHC7 MYO1G PLS3 QPRT CXCL1 PLK2 ARHGAP45 TPBG DUSP23 FRMD6 ADA LLGL2 TBC1D2 CLDN1 RGS20 COL5A1 KDELR3 BMAL2 CD53 ARHGEF5 DKK3 PTPRK ZNF83 HLA-DPA1 LACTB2 SELL TAF4B GPRC5A CD48 LAT2 LSR LAMA3 AEBP1 IFITM3 BACE2 RNASEH2B SERPINB2 SELENOW GAS2L3 OPTN BMP4 ADM PHLDB2 TACSTD2 DNAJC12 S100A6 GAS6 IFI27 KRT6A TMC4 CASP1 NR2F2 DOCK2 TM4SF1 VAV1 SFN BAIAP2L1 RAB38 COL11A1 AIM2 BCAR3 PRNP SCG2 P2RY10 GPX8 ICAM2 HCLS1 GPR160 ITGA2 CYFIP2 SPR PLPP2 CLDN7 PXDC1 APP IFITM1 AHNAK HEBP1 MGST1 WLS RFTN1 AMIGO2 KCNJ15 CNTRL BNC1 OSBPL1A SOX9 RHPN2 RHOBTB3 LYL1 ULBP2 ITGA4 MBOAT2 FGFBP1 E2F2 MOCOS TUBB2A FTH1 STAP2 SLC67A1 HOOK1 ARHGAP23 DSP ANXA4 CBFA2T3 PKP2 STC2 KCTD3 RAB11FIP5 PRKCB GDF15 AGRN PLEKHA1 PLSCR1 TCEAL3 ANXA1 LAMC2 RAG1 ERRFI1 COL7A1 EPS8 UACA LIMA1 CYBRD1 DSG3 ITPRIPL2 S100A14 PAM MAP7 HDGFL3 GATA6 JUN KLF5 SAMSN1 KIF15 RAB32 CBR1 SLFN11 C1RL TSPAN6 RIPOR2 JUP CCDC80 AXL SH3PXD2B TCIM TIFA PAWR LEF1 CTBP2 CELF2 CTSS S100A16 GALNT3 PTPRF VPS37B GLMP CTSH LCK NIBAN3 ITM2A FERMT1 NEURL1B AKR1C1 LGMN DTX1 TSPAN8 TAGLN CTSL PPP1R26 TGIF1 SGK1 CCN2 GNAI1 GSDME GMFG BAG3 CAP2 YES1 NLRP11 SLC27A2 CDS1 PLEK2 HLA-DMA CDH1 CHI3L2 TAF5 KRTCAP3 TSPO CLDN4 TCF3 PKP3 CEBPD AHNAK2 POPDC3 TBC1D8 FERMT2 TIMP2 PTGR1 SYK PLCG2 DUSP4 VEGFC APOBEC3G ZNF101 SDC1 GLCCI1 TRIM22 SCARB2 DSC3 ITGB2 COL3A1 MYB CALD1 PRXL2C DCBLD2 SGCE LOX ENC1 ACAP1 MFNG PRXL2A FAP CYBA CRAT HES1 PROSER2 FZD6 LPXN MID1 OVOL2 CAMSAP2 PRRG1 CAV2 MMP1 RUBCNL ID2 UPP1 SAA1 PLAU MYO1C SPARC CXCL2 TJP1 ITGB5 CNKSR3 TMEM45A TRIM2 MAP1B AREG ALDH1A3 LCP1 FN1 PAPSS2 INHBA CD74 PPIC DSE CD70 KRT15 HLA-DMB CFAP251 THBS1 RUNX3 COL1A1 EFNA1 CTSB THBS2 MISP OAF ASAP2 PIMREG PLAAT4 TSPAN13 BLVRB DHX32 GOLM1 INPP1 PVRIG ZHX2 ZNF22 MYO6 HES4 SLC44A3 COL4A5 MICALL2 BTK FAM20C COL1A2 CDH3 EGFR AK4 LTBR MAP4K1

Column: 41598_2025_23435_MOESM9_ESM.xlsx-GDSC_PDX_TCGA_DNA_REPi_EM_5-FU-Gene_Symbol; 41598_2025_23435_MOESM9_ESM.xlsx-GDSC_PDX_TCGA_DNA_REPi_EM_5-FU2-Gene_Symbol
Genes (699): NRROS GAS2L3 GSN VAMP8 EFNA1 EPS8 MYOF LSR SPINT2 SLAIN1 ALDH1A3 SPARC TACC2 MECOM SIX4 GIPC1 DEF6 CBFA2T3 IFI27 RNF128 SNAI2 SFN PMEPA1 TANC1 BLVRA IL2RB GSTA4 THAP10 ASPH FARP1 MFAP4 LAT2 ID4 ANXA1 PAWR CDCP1 TSPAN33 SDC4 PXDC1 TRIM2 TPBG MYO6 CD276 ARHGEF5 PCDH9 MAGED1 UGCG ITGB2 EGR1 PTGR1 TIMP3 SOX9 PTPRM MAP7 POU2AF1 APOBEC3G EAF2 PTPN6 RASEF BTK KRT7 TNFAIP3 LGALS3BP HMGN5 NIBAN2 MEX3A P2RY10 PLEKHA1 PPP3CC COL4A5 KRT15 ST6GALNAC2 AKR1C2 RAB39B SLC43A1 RNASEH2B CTSV SDC1 CDC42BPB MEST IGFBP2 ID2 RBM38 SLFN11 HSPA2 MYO1G SGCE MET CEP15 TNFAIP8 TCF4 VEGFC POPDC3 RHOBTB3 AIM2 NLRC5 DUSP23 S100A2 ST6GAL1 SSBP2 RBM47 ACSL5 PROSER2 RAB25 MFNG PTPRK PIM2 ATP1B1 CTSS LAPTM4B SYK NRIP1 BEX4 GMFG EDN1 ATP8B1 PRKCB KRT18 F3 NECTIN2 SLA ITM2A TMEM45A MOCOS RBM11 ENC1 KRT8 PDLIM1 CLDN1 PALLD CAMSAP2 PDE7A NTN4 IFITM3 PXK TNFRSF12A GPC2 PTPRF ZNF22 SHROOM3 ANXA3 GPX8 AEBP1 CKB FKBP10 C1R APBB1IP PLEK2 CORO7 COL4A2 MYBL1 MICALL2 WWC2 EPHA2 BLM MID1 CDH1 TBC1D2 TPST1 SMARCA1 ATF5 GOLM1 KLK1 MYLK GPRC5C ICA1 EPSTI1 RGS16 SH2D4A THBS1 ALDH1A1 MYO1F MITF RGS20 PIK3AP1 CKAP4 PPM1H ST14 CNTRL PNMA8A CCND1 MEF2C RAB32 IL13RA1 EMP1 IRF8 BDNF TSPAN13 BAG3 LAMC1 PSMB9 LARP6 RRAS TMEM51 GATA6 ARHGAP45 GPRC5A FAT1 NMU VPREB3 FMNL2 AGRN RILPL2 SCARB2 LTBR UPP1 S100A14 LCP1 MGST1 AKNA MYB ICAM2 CNN3 FAM20C AREG GLCCI1 WIPI1 P4HA2 TSPAN8 PAPSS2 WDFY4 BCAR3 SACK1H KLF5 HSPA1A BAHCC1 SERTAD4 CSK HDGFL3 PPP1R26 CXCL2 CYFIP2 NCF2 FERMT3 KRT81 PRRG1 RBFOX2 CD48 ELF3 GPX2 GLB1L2 BCL9L S100A16 SRPX2 BAMBI MATN2 HCLS1 COL8A1 RAB13 MBOAT2 SRGN AHNAK DDR1 AMIGO2 ADORA2B RAB17 CTSZ SUSD3 CCN2 JAKMIP2 DSG2 NELL2 CD53 FJX1 RFTN1 ITPRIPL2 STAT5A GYPC FAM117A IER3 MYO1C MARCKS TAF4B FSTL1 TNNT1 TCIM ACAP1 CTSB DOCK2 DAB2 E2F2 CD9 RCSD1 KRT19 SLC38A5 RUNX3 PTPN7 GNAI1 TSPAN4 HVCN1 CARD8 BMP4 RHOD PCBD1 C3 MYO1B PXDN DLC1 LYN FOSL1 VAV1 SLC43A3 ANXA4 RUBCNL GIMAP2 TMC4 BATF3 RAC2 CLDN4 LAMC2 PLPP2 SPATS2L NUDT11 IFTAP LMO2 TUBB2A CXCL1 HTRA1 ALDH5A1 SH2D3C METRN MND1 ITPR1 LAMA3 CD59 INHBB TLE1 DUSP4 TMBIM1 RIN2 MDK PNPLA3 CD44 SEMA3C CAPN2 ACTN1 SULF2 GNG7 EPCAM CXCR4 BLVRB NQO1 CD55 RAG1 SERINC2 HLA-DPA1 CD70 CD151 HEBP1 ITGA6 ADA JUN HSPA1B PTK2 LUM PLPP3 SVIL PDP1 TMEM98 BST2 PLCL2 FTH1 CCN1 MGMT QPCT AKAP12 TUBB3 CRIP2 KLF4 SERPINB1 TNFRSF11B GAS6 ESRP2 PTN SERPINE1 CALD1 LAPTM5 ANXA2 FGFBP1 IGF2BP2 CTSL HSPB8 PIMREG RAB31 LAMB2 CPE ADAM9 FUCA2 FOS NUP210 GRAMD2B PMP22 GAS1 TGIF1 PRKCZ B3GALNT1 RAB34 HLA-DPB1 NRN1 GALNT3 DOCK11 TMEM131L IFI6 LPXN SERPINE2 DKK1 FBXO32 ELF1 ASPHD1 FOXC1 AP1M2 AGR2 FOXQ1 BATF ERRFI1 LAMB1 GTF2IRD1 YAP1 HES1 CYBA RAI14 ARMCX2 LYL1 COL18A1 TUBB6 WWC1 GNA11 SPR MTCL1 ADGRL2 CDH2 APOBEC3B N4BP2L1 BEND5 NT5E AFAP1 ST8SIA4 STARD10 CRIM1 SERPINB6 PRKAG2 DCBLD2 VASN LY75 TGFB1I1 ARHGDIB SGK1 LOXL1 ITGAL DSP LRRC8C PREX1 IFI16 SYTL2 ARHGAP30 COL3A1 ADGRA3 PRSS23 PIR FLNC ANXA6 HS3ST4 CCL3 ITGA2 TRAF3IP3 XYLT1 TSPAN6 DOCK10 TCEAL9 DUSP2 HLA-DQB1 LGMN ARHGAP4 COL4A1 EVI2B RASSF2 SEMA3A ENAH RTL8C CENPV AXL PLS3 AHR STEAP1 BACE2 HTATIP2 NECTIN3 NAV2 TRIP6 CHST11 IFITM2 ZNF462 GDF15 PTGFRN PVRIG FERMT2 CD74 SRPX S100A4 FAM241B MAP1B CNKSR3 COL1A2 SLC17A9 HOOK1 CLEC2D ASAP2 TEAD4 PTPRC PLEKHO1 UACA LOX ME1 ABCC3 AVPI1 SQOR MAP4K1 PPARG ATP9A ITGB5 CAV2 SHTN1 ADAMTS1 FZD6 CFL2 STAP2 NLGN4X CTTN TUSC3 LMNA LGALS3 CAP2 SAMSN1 C19orf33 DHX32 P2RX5 GNG12 PLAT FES IFIT1 HACD1 YES1 ARHGAP29 CYFIP1 DOCK8 OSBPL1A DENND2D SDC2 FRMD6 NFIB SERPINH1 PHLDB2 TNFSF13B TWF1 TESC ITGA4 LEF1 TRIM22 RABGAP1L WLS EMP2 PINK1 BCL11B TNC PDGFC PAG1 POGLUT3 FN1 CLDN7 SLC16A4 AKR1C1 LRP11 HLA-DMA OAT CCND2 SNX7 AASS EMB KDELR3 PPIC LIMA1 AHNAK2 GALNT11 ANXA5 JUP IQGAP2 POU3F2 TIFA ADM CDH3 SOWAHC VIM CTDSPL CTNNA1 ARMH1 FAM114A1 DDX3Y CCDC80 CLIP4 CASP1 RHPN2 TACSTD2 RASAL3 GULP1 TPM1 S100A6 RND3 TSC22D1 TBC1D10C NR2F2 CORO1A TNFRSF21 PRKD1 CDKN2A NLRC3 WIPF1 SH3PXD2B MLF1 DHRS3 C1S LIMCH1 KRT80 NCF4 MGLL FHL2 APP MGST2 SRXN1 PTPN22 ARID3A UGT3A2 CELF2 IGFBP6 PARVA TOM1L1 ZNF711 FLI1 MOB3A CHI3L2 GCSAM SATB1 PLCG2 PHLDA1 BIN2 STK26 IRAG2 TM4SF1 TJP1 TM6SF1 P3H4 TLCD1 FBXO43 EXT1 PAM CSF2RB RAB11FIP5 TIMP2 CTBP2 FNDC3B ITGB1 PRXL2A IGFLR1 ARHGEF10 TCEAL3 TUBB2B MLPH ANKRD1 WWTR1 NCKAP1 PIK3CG TGFBI CD3D TNF PLK2 EFEMP1 FNBP1 PLBD1 C16orf54 SNX9 PYGL CTHRC1 AJUBA CDS1 PLOD2 NUPR1 BAIAP2L1 TFPI PLAU ID1 IFI30 KRTCAP3 NPDC1 IGLL1 HYI HOXD13 SCG2 S100A13 CCDC28B SH3D19

Column: 41598_2025_23435_MOESM9_ESM.xlsx-GDSC_PDX_TCGA_DNA_REPi_EM_5-FU1-Gene_Symbol; 41598_2025_23435_MOESM9_ESM.xlsx-GDSC_PDX_TCGA_DNA_REPi_EM_5-FU3-Gene_Symbol
Genes (684): LSR RUNX3 HSPA2 RCSD1 CD53 MGLL MYO1B AVPI1 PTPRF PLEK2 C3 TLCD1 HTRA1 HOXD13 PAPSS2 CDH1 DDR1 SFN NAV2 BMP4 BCL9L DSP SNX7 P4HA2 CD276 CD44 AIM2 MTCL1 TIMP2 PLEKHO1 ITGA4 CDS1 FKBP10 STAP2 ST6GALNAC2 PLBD1 CAP2 RAB39B GALNT3 PALLD GSN CD9 LPXN CORO1A PIR IFI6 GNA11 AHNAK2 TACSTD2 ANXA5 TNFRSF12A HLA-DQB1 CD74 FAM241B CLIP4 PLEKHA1 TSPAN8 HLA-DPB1 HES1 BATF3 NECTIN2 LIMA1 EPCAM SIX4 JUN MAP4K1 ADM DOCK11 DUSP23 EPHA2 PIK3CG GNAI1 POGLUT3 FOXC1 ARHGAP45 WIPI1 LOXL1 FOXQ1 AKR1C1 FAM114A1 JAKMIP2 CCDC80 CCN1 LOX PLCL2 PRKD1 ASPH PTPRC F3 GAS1 PDE7A SLC16A4 CTHRC1 UGCG CLDN1 S100A4 LAPTM4B TUBB3 RAB11FIP5 PTGR1 RAB25 WIPF1 NT5E BCAR3 HCLS1 FRMD6 PLAU COL8A1 LAMA3 SLC38A5 MEF2C MITF LEF1 ATP1B1 CCND2 MOB3A MBOAT2 STARD10 MYOF BLVRB PLCG2 MATN2 SYK RASEF EPS8 ANXA6 LMNA PPP1R26 RNASEH2B MAP1B TSPAN6 ADGRA3 GYPC SULF2 ENAH SVIL CTSL INHBB LY75 BATF ARHGAP30 ST14 ADAM9 RUBCNL SH2D3C IFITM2 C16orf54 MLF1 PIM2 TMEM45A DDX3Y TCEAL3 ITGA2 MLPH S100A13 ITGB5 METRN ATP8B1 ANXA1 IFTAP GOLM1 ICAM2 ZNF462 CTSB STEAP1 POPDC3 ME1 COL4A1 IL2RB CCL3 JUP ITGA6 TCEAL9 IFI27 TIMP3 SNAI2 BEX4 CLDN4 LARP6 YAP1 CAPN2 CORO7 SHTN1 TRIP6 ACAP1 SPATS2L LUM TBC1D2 GLB1L2 CCN2 CTBP2 ELF3 MECOM ADAMTS1 KRT8 ARHGEF5 DOCK10 RHOD IRF8 S100A16 MYO1G S100A14 RASSF2 SDC4 ARHGAP29 C1S ID2 LTBR SGCE PPP3CC UACA FOS APBB1IP PLPP3 TUBB2B TLE1 CEP15 CELF2 TSC22D1 AGR2 PXDN ADGRL2 GPRC5A CD59 FOSL1 RAC2 EFEMP1 E2F2 FARP1 PROSER2 PTN SNX9 SERINC2 TM6SF1 HMGN5 NUDT11 PNPLA3 SH3D19 FNDC3B HDGFL3 BACE2 RAG1 KRTCAP3 TGIF1 NIBAN2 COL1A2 BAMBI NLGN4X IGFBP6 PRKCZ FBXO32 GIMAP2 LYL1 RABGAP1L CTDSPL SLAIN1 NUP210 HACD1 CENPV ARHGAP4 TSPAN13 ALDH1A3 SAMSN1 GSTA4 SATB1 MGST2 RTL8C SRGN EFNA1 IQGAP2 DKK1 POU2AF1 CD3D BLM PDP1 NRROS ANXA2 HSPA1A WWC1 CAV2 TSPAN4 CCDC28B IFIT1 ACSL5 ALDH1A1 CD70 LAMC1 RAB32 FAM20C NRIP1 CSK FES VIM FUCA2 ARID3A THAP10 CTSS CDH3 HLA-DMA FLNC TGFBI ACTN1 LAMC2 CLDN7 WDFY4 GMFG ANKRD1 GNG12 CTNNA1 RAB34 PARVA DSG2 DHRS3 ST8SIA4 SUSD3 SLFN11 CHST11 PDGFC MEST SERTAD4 LCP1 RAI14 MDK PRSS23 SOX9 ITPRIPL2 TOM1L1 CPE ZNF711 P2RX5 GCSAM TRAF3IP3 SACK1H TPST1 MET FN1 ARHGEF10 HYI S100A6 SOWAHC HVCN1 RAB17 PAWR RNF128 BCL11B CNTRL VEGFC PNMA8A STK26 TMC4 AKAP12 HOOK1 ERRFI1 TCIM KRT80 GNG7 NELL2 TESC IGFBP2 HTATIP2 APOBEC3G SLA TPBG SH2D4A HLA-DPA1 CCND1 LAPTM5 DOCK8 MID1 KRT7 RFTN1 BAG3 AKNA SCG2 S100A2 PMEPA1 MGST1 N4BP2L1 AJUBA TJP1 SH3PXD2B TNFAIP8 CTTN AASS BST2 TPM1 PLAT GAS2L3 CTSZ EGR1 CARD8 DHX32 PSMB9 ESRP2 MOCOS ASAP2 FAM117A FBXO43 TSPAN33 AP1M2 GPX2 PDLIM1 ITGAL CKAP4 FNBP1 LMO2 LAMB2 IER3 EMP2 LAT2 TEAD4 MFNG AKR1C2 WWTR1 FLI1 SHROOM3 LGMN CRIP2 ARMH1 TNNT1 IGFLR1 IGF2BP2 KRT19 NCKAP1 KLF4 PIMREG EAF2 DCBLD2 RBM11 GPC2 TNFRSF11B TFPI ELF1 TGFB1I1 ENC1 PLOD2 CFL2 PXDC1 TNF WWC2 RASAL3 PCBD1 GPX8 IRAG2 HEBP1 CDKN2A LRP11 EVI2B RHOBTB3 CNKSR3 TNC ATP9A CAMSAP2 CXCL1 CRIM1 SRPX2 AGRN CYFIP2 NCF4 GDF15 BAHCC1 P3H4 GAS6 LGALS3BP PLPP2 CNN3 RILPL2 CXCL2 SLC43A3 BDNF RBM38 IFITM3 NECTIN3 MND1 RBM47 WLS B3GALNT1 NLRC3 HSPA1B TM4SF1 DLC1 TANC1 SEMA3A DUSP4 SLC43A1 RIN2 EMB RAB13 NRN1 NCF2 KRT18 CTSV ITPR1 CD55 KRT81 MEX3A KLF5 SPR RAB31 NUPR1 FJX1 MARCKS ID1 GTF2IRD1 SLC17A9 BIN2 COL18A1 PPM1H SRPX TMEM51 VPREB3 CSF2RB YES1 APP IFI16 PRRG1 FMNL2 TUBB6 BAIAP2L1 CDCP1 RND3 KDELR3 DAB2 CYFIP1 AREG CKB SRXN1 XYLT1 TRIM22 ITM2A PAM ARHGDIB VAV1 ANXA4 PRKAG2 CDC42BPB CALD1 DUSP2 TWF1 PHLDA1 SDC2 PTPN6 GLCCI1 ADORA2B MICALL2 GALNT11 FERMT3 OSBPL1A PHLDB2 NQO1 PYGL PRXL2A SGK1 EDN1 NPDC1 AHR SYTL2 ADA NR2F2 CD151 PTPN22 PRKCB LAMB1 ASPHD1 BLVRA UPP1 TAF4B CYBA NFIB THBS1 APOBEC3B ATF5 EPSTI1 TIFA LIMCH1 SERPINH1 STAT5A EXT1 PIK3AP1 VASN ID4 CHI3L2 PTPRK FAT1 P2RY10 MYB PXK CD48 PLK2 FSTL1 COL4A2 ICA1 PTPN7 BEND5 AFAP1 SPARC PTGFRN C19orf33 ANXA3 NMU NTN4 SQOR LGALS3 MAP7 TMBIM1 GATA6 CDH2 PPARG BTK CLEC2D ITGB1 FHL2 COL4A5 TBC1D10C ITGB2 RBFOX2 GULP1 GIPC1 DEF6 PAG1 DOCK2 TUBB2A EMP1 SERPINB6 MYO6 TACC2 TRIM2 SERPINE2 AHNAK MYO1C AMIGO2 IL13RA1 TCF4 SDC1 MFAP4 C1R ALDH5A1 PVRIG FGFBP1 HS3ST4 PMP22 TMEM131L ST6GAL1 SCARB2 AXL FZD6 MGMT ARMCX2 UGT3A2 RRAS PCDH9 FERMT2 PLS3 CBFA2T3 PPIC FTH1 SERPINE1 AEBP1 ABCC3 TNFAIP3 SPINT2 IGLL1 SEMA3C VAMP8 CXCR4 RHPN2 MYLK PTPRM PTK2 POU3F2 GPRC5C GRAMD2B SSBP2 TMEM98 COL3A1 SMARCA1 KRT15 SERPINB1 IFI30 RGS20 TNFRSF21 TUSC3 RGS16 ZNF22

Column: 41598_2025_23435_MOESM9_ESM.xlsx-GDSC_PDX_TCGA_DNA_REPi_EM_Gem_S-Gene_Symbol; 41598_2025_23435_MOESM9_ESM.xlsx-GDSC_PDX_TCGA_DNA_REPi_EM_Gem_1-Gene_Symbol; 41598_2025_23435_MOESM9_ESM.xlsx-GDSC_PDX_TCGA_DNA_REPi_EM_Gem_2-Gene_Symbol; 41598_2025_23435_MOESM9_ESM.xlsx-GDSC_PDX_TCGA_DNA_REPi_EM_Gem_3-Gene_Symbol
Genes (710): RUBCNL TRAF3IP3 BTK WWC2 HLA-DPB1 MYO1C SH2D4A TUBB2A BAHCC1 NT5E DENND2D S100A2 LARP6 TNC SERPINE1 BAMBI OSBPL1A GTF2IRD1 RAB25 WIPI1 NCF2 SMARCA1 VASN NUPR1 TGFB1I1 ELF1 DHRS3 RNASEH2B PDGFC TGIF1 APOBEC3B PTGR1 WIPF1 IFTAP POU3F2 ABCC3 MFAP4 TIMP2 MOB3A COL3A1 BLVRB PCBD1 PTPN22 HES4 ADAM9 ITGA4 TPBG PLPP2 KLK1 AKNA MGST1 PPIC YES1 EVI2B PLS3 TMBIM1 DSG2 ST14 CD48 LSR ATP9A TMEM98 NAV2 BEX4 LMNA DDX3Y ITGB1 ID2 CYFIP2 CTSZ C1S CAMK2N1 VIM FHL2 P3H4 FZD6 S100A10 SRPX2 SCG2 INHBB SDC2 PLOD2 TGFBI AXL SLC43A1 IFIT1 GALNT3 EXT1 SHROOM3 AVPI1 MYO6 PTPRM RABGAP1L IRAG2 RAB11FIP5 POGLUT3 TMC4 DOCK10 CORO7 HSPA2 LIMA1 PCDH9 RASSF2 SFN ANXA6 TLE1 LAMC1 TNNT1 TNFRSF11B SNAI2 NRIP1 SLFN11 RAC2 HTRA1 TRIP6 PLEKHA1 RAB39B RAI14 RUNX3 TOM1L1 ANXA4 FGFBP1 ALDH5A1 GLCCI1 GOLM1 CCND2 LIMCH1 IFI16 TBC1D2 RHOBTB3 GYPC BMP4 CXCR4 GIMAP2 KRT8 SERPINB1 ZNF462 TACC2 HTATIP2 TM4SF1 CDKN2A CRIP2 ITPR1 TEAD4 KRT18 CCL3 P2RX5 SH3D19 ARHGEF5 ATP8B1 PRRG1 ARHGAP29 MAGED1 ANXA2 LAT2 MID1 FOS DKK1 CD70 HS3ST4 PXDC1 EMP1 BLM WLS CTHRC1 CTDSPL SELENOM PRKCZ ADM PLK2 EGR1 PAG1 PPARG SLC38A5 DAB2 YAP1 AJUBA TAF4B SDC1 ADA KRT19 ZNF22 SERINC2 TNFRSF12A CDH3 CTTN COL8A1 LUM MANBAL CLIC3 MLPH DDR1 MYBL1 MYO1B EPSTI1 UGCG TSPAN8 AGR2 EFNA1 TACSTD2 BCAR3 LMO2 PDE7A ID4 NMU CDH2 TMEM45A SPR CBFA2T3 C16orf54 FNDC3B TSPAN6 NFIB KLF4 EPCAM TRIM2 LRRC8C PVRIG NR2F2 CD9 RGS16 NCKAP1 ADAMTS1 LYN FJX1 PIK3AP1 ARHGEF10 AMIGO2 ATP1B1 HCLS1 PTPRF SULF2 CYBA DUSP23 MECOM MDK APP LTBR LOXL1 VAMP8 HEBP1 HLA-DPA1 FOXQ1 PTGFRN P2RY10 IFI27 PLAT HDGFL3 TESC UGT3A2 SSBP2 SLC17A9 CENPV MARCKS ACAP1 PIR CD44 ICA1 ANXA1 ITGB2 PLPP3 ITGA6 BCL9L IQGAP2 PHLDB2 CTSS EPHA2 HSPB8 AASS CNKSR3 SQOR TANC1 GDF15 FN1 PREX1 CDCP1 GIPC1 VPREB3 NUP210 SRPX MIMS2 CALD1 ARMCX2 GALNT11 LAMA3 OAT ITPRIPL2 HVCN1 RAB17 PDLIM1 CNTRL RAB13 IL2RB EDN1 RBFOX2 TPM1 FBXO43 SAMSN1 CRIM1 CD59 PTPN6 CAV2 AKAP12 MOCOS CCN2 NRROS STEAP1 RIN2 S100A4 ID1 SYTL2 TLCD1 WWTR1 LCP1 SDC4 APBB1IP ACSL5 SACK1H POPDC3 LAMB2 CAP2 FBXO32 SATB1 IFI30 RTL8C TM6SF1 NECTIN2 AP1M2 IFITM2 NIBAN2 ST6GALNAC2 GULP1 HMGN5 RRAS TJP1 CD53 RBM47 LGALS3 GNAI1 ARHGDIB CXCL2 NELL2 HLA-DMA DOCK8 DHX32 SLAIN1 PPP3CC ADGRA3 LAMB1 MBOAT2 GPX8 TNFAIP8 CKB QPCT EAF2 LAMC2 CTBP2 S100A14 SH2D3C AHNAK FAM20C PNMA8A TSPAN13 TCIM PLEKHO1 PIM2 ENC1 LOX SPATS2L RAB32 CORO1A GSTA4 CCDC28B GNA11 N4BP2L1 LRP11 PRKD1 BAIAP2L1 TUBB3 CXCL1 MATN2 MGST2 PMEPA1 CKAP4 KRT81 RBM38 PLBD1 FERMT2 VAV1 TIFA CTSL CSF2RB ALDH1A3 PROSER2 CARD8 TSPAN33 NTN4 CLDN4 ITGB5 ICAM2 CCND1 CD55 SVIL ASAP2 RILPL2 SELENOW TBC1D10C AEBP1 GAS1 GCSAM MGMT TNFAIP3 PRKCB UACA GMFG CELF2 KLF5 DOCK11 TMEM51 STAP2 FAM241B PTK2 COL4A1 SPARC AKR1C2 GPRC5A CEBPD PIMREG TPST1 LYL1 ACTN1 IGFBP2 CLDN7 IGF2BP2 ZNF711 DUSP2 TNFRSF21 LAPTM5 MLF1 MYO1G MET RAB31 STARD10 EMP2 SLA IFITM3 MAP1B NLRC3 TUSC3 BEND5 FARP1 KRTCAP3 PRSS23 KRT80 TFPI SIX4 TIMP3 SOWAHC COL1A2 APOBEC3G FAT1 RBM11 IL13RA1 SRXN1 THBS1 FES S100A16 ASPH FAM114A1 GPRC5C DLC1 RND3 PIK3CG DSP UPP1 BLVRA IGFLR1 SYK HSPA1A JUN POU2AF1 MEX3A GAS6 BATF CTSV PMP22 MITF PRXL2A CFL2 GNG12 S100A6 NQO1 SNX7 C19orf33 CNN3 AGRN TCEAL9 ADGRL2 FAM117A EMB ARHGAP4 CCN1 CD74 CHI3L2 EFEMP1 GPX2 PLCL2 TWF1 SEMA3C SLC16A4 BAG3 CHST11 JUP GSN PARVA FSTL1 PDP1 MGLL CLEC2D SGCE XYLT1 GAS2L3 PSMB9 S100A13 ANXA5 CASP1 GNG7 WWC1 TMEM131L BDNF CEP15 COL18A1 IGLL1 ENAH FKBP10 ARHGAP45 SERTAD4 MFNG FRMD6 STAT5A AHNAK2 FLNC CDH1 FTH1 PLCG2 ITGA2 MAP4K1 PPP1R26 TNFSF13B CDS1 BCL11B E2F2 BIN2 ST8SIA4 PLEK2 CLIP4 PTPRK LY75 DCBLD2 PAWR PXK LGMN TUBB6 CSK ASPHD1 C3 GLB1L2 SHTN1 C1R P4HA2 SEMA3A COL4A2 ARMH1 HOOK1 ATF5 SPINT2 SGK1 ARID3A SRGN NRN1 HLA-DQB1 RGS20 CST3 FNBP1 ITM2A PALLD MAP7 GRAMD2B PTPRC ADORA2B ALDH1A1 FUCA2 FLI1 TSPAN4 ERRFI1 SERPINE2 TNF BACE2 LEF1 CTSB RAB34 SLC43A3 ESRP2 CPE HOXD13 PNPLA3 IRF8 CYFIP1 RASEF SPRY2 BATF3 PTN PPM1H MEF2C KDELR3 MYB F3 GATA6 TSC22D1 CD276 PAM MYLK TCF4 AFAP1 THAP10 FMNL2 DUSP4 CCDC80 NLGN4X MND1 GPC2 MYOF RAG1 B3GALNT1 LAPTM4B SOX9 CAPN2 FOSL1 RFTN1 ANKRD1 ANXA3 COL4A5 TRIM22 NPDC1 PXDN VEGFC SUSD3 MICALL2 NCF4 RHOD WDFY4 SH3PXD2B LGALS3BP METRN PRKAG2 CTNNA1 AHR SCARB2 MTCL1 PHLDA1 FERMT3 PINK1 NECTIN3 LPXN SNX9 ITGAL SERPINB6 PYGL NUDT11 HES1 JAKMIP2 NLRC5 PAPSS2 AREG ME1 TUBB2B STK26 TCEAL3 RHPN2 AIM2 CDC42BPB RASAL3 ARHGAP30 AKR1C1 CAMSAP2 RCSD1 HYI PLAU DEF6 IGFBP6 CD3D FOXC1 EPS8 ST6GAL1 SERPINH1 RNF128 KRT15 HACD1 BST2 PTPN7 IFI6 MYO1F CD151 CLDN1 KRT7 IER3 DOCK2 ELF3 HSPA1B MEST

Column: 41598_2025_23435_MOESM9_ESM.xlsx-GDSC_PDX_TCGA_EGFRi_EM_Cet_S1-Gene_Symbol; 41598_2025_23435_MOESM9_ESM.xlsx-GDSC_PDX_TCGA_EGFRi_EM_Cet_S3-Gene_Symbol
Genes (751): GNAI1 OAT MAP7 RUNX3 VSNL1 HOXB2 ESRP2 MYO1B DUSP5 CLDN7 DLK2 LYPD6B CBR3 PROSER2 F3 ERP27 RGS20 DKK1 ZNF92 GALNT11 SAMSN1 PRSS8 FLNC RND3 RHBDL2 ATAD5 SH2D4A FSTL1 EMP1 SPATS2L MITF GYPC EGR1 JAG2 TUBB2A PIK3AP1 DUSP4 TNFAIP8 KCTD1 PIK3CG CD44 SULF2 KLC3 JUP FGFR3 PIMREG CDC42BPB ME1 RHOBTB3 ALDH5A1 CDH1 ICAM2 PATJ GALNT3 N4BP2L1 MPZL2 GOLM1 ST6GALNAC2 KRT6A INPP1 ARHGAP4 PLAT CTBP2 QSOX1 HLA-DPB1 ASPHD1 ERRFI1 AP1S2 DEF6 IRX2 FOS FERMT2 TLE1 ARHGAP45 EPS8 TACSTD2 CD72 PLCL2 XDH CELSR1 IFTAP IFI16 AKNA APP PI3 MAPK13 BDNF SVIL CTNNA1 SERPINB6 BMP4 PLS1 PKP3 RRAGD TCF4 ARHGAP30 GBP3 SCEL OPTN GRHL1 TNC KRT17 FBXO27 MFNG ZNF107 DNAJC12 ANXA6 ASAP2 CFAP251 KRT8 FGD6 SUSD3 HOOK1 DOCK11 RAB11FIP5 TAF5 SGK1 PKP1 ITGB2 TGFB1I1 SYK RAB31 BATF TAF4B TFPI UPP1 NECTIN2 APBB1IP HSPA2 ITPRIPL2 KRT6B LTBR TGFBR3 RNASE4 ZFP82 GULP1 TBC1D2 PLSCR1 CD22 ATP8B1 STC2 ALDH1A1 NUPR1 RBFOX2 PAM C1orf198 GEM KRTCAP3 MARVELD3 AMIGO2 LGALS3 GSN KLF5 RAB17 RAI14 GBP6 SNX24 INSM1 ARHGEF10 HMGB1 SSBP2 EGFR DSG2 SERTAD4 CD48 YES1 C19orf33 CEBPD TRAF3IP3 APOBEC3B MYOF PLOD1 CELF2 FOXA1 ANXA1 CORO1A MUC20 LAMB1 AK4 LGMN SLC44A3 CTSS SH3PXD2B SQOR MIMS2 ARMCX2 ADGRA3 MAP4K1 MISP IL13RA1 LRP11 NT5E POPDC3 RAB34 RNF130 COL18A1 TSPAN6 EPS8L2 TRIM2 CAPN2 BAMBI SELL PTPN6 ARHGEF5 TLCD1 MYO1G DSC2 LSR SDC1 EPCAM VAV1 KDF1 DHX32 EPHA2 CDS1 ITM2A IGF2BP2 PLCG2 CASP1 FYN DCK HPCAL1 FOXQ1 KRT14 LIMCH1 LAMA3 GPNMB S100A16 PPARG GAS6 PTPRF CD9 SERPINB1 OSBPL1A PRAME UACA COL4A5 MID1 CCN1 CTTN FNBP1 ADM FCGRT TIMP2 COL17A1 PYGL SRPX FERMT3 PIR NECTIN3 PDLIM1 DACH1 PKP2 LACTB2 NCKAP1 MGST1 ST6GAL1 ITGA2 TPBG PAG1 ANO1 EMB ZNF462 TUBA4A PTGFRN CKAP4 SDC4 BLVRA SMARCA1 SERPINE2 NCF4 MICALL2 TJP1 NUP210 RASAL3 LAMB2 KRT81 ASPH PXDC1 TANC2 MTCL1 ABCC3 RAC2 ADA CD276 TUBB6 CST3 GAS2L3 MYO6 DPYSL3 CSF2RB PRRG1 KLK8 PMP22 DOCK2 THBS1 PRKCZ TNFRSF11B PRXL2A NRN1 AVPI1 FLI1 FOXE1 DDR1 ST14 CDH3 CTSV LUM FAP TMC4 KRT19 CRY1 SH2D3C GPRC5A PYGB PTPRK WNT10A RABGAP1L SORL1 PLEK2 PCDH9 KRT23 LRRC1 RIN2 DENND2D LPXN FNDC3B PLAU ABLIM1 PAPSS2 FKBP10 RAB25 PRKD1 GPX8 NIBAN2 KRT15 PLOD2 CNKSR3 AHNAK2 SERINC2 FN1 VEGFC DUSP6 TEX19 MOCOS LY75 CBFA2T3 CADM1 MAP1B P4HA2 LGALS1 CTHRC1 TPM1 FRMD6 DAB2 TGFBI C1orf116 FHL2 GCSAM FZD7 MATN2 MMP7 NFKBIZ ITGA4 CEP15 MXRA5 PRSS16 NMU COCH PTK2 ATP1B1 FXYD3 SHTN1 FERMT1 MECOM TIFA WLS ANK3 RHOV STARD10 TNFRSF21 CD74 TINAGL1 CDCP1 HES6 SERPINE1 IGLL1 BCAR3 ATF5 EVI2B NAV2 MICAL1 DOCK8 MET ARHGDIB BTG2 CHN1 SEMA3A FARP1 INHBB MMP10 GALNT18 USP43 CKB PPP1R26 ANXA3 PNMA8A CTSA PLPP3 CXCR4 RIPOR2 SACS NPDC1 EXT1 STEAP1 HACD1 CXCL16 ELF3 LCP1 RBM47 LOX PPP1R13L ZBTB38 CHI3L2 LIMA1 BIK FAM114A1 MARCKS KRT7 ADORA2B SNX7 SPRR1B PDGFC BHLHE40 AJUBA ITGAL E2F2 IRF8 ASS1 JAG1 NR2F2 HCLS1 DMKN SLC43A1 COL6A3 CRYBG2 ITGA6 GDF15 MGAT4B TMEM40 APOBEC3G ENC1 YAP1 KRT18 AKAP12 RAB32 MB CEMIP2 DSP GTF2IRD1 GCNT3 TMBIM1 EAF2 S100A7 PLAAT4 IRAG2 EFEMP1 PDE7A C1R TCEAL3 CD53 TANC1 DTX1 ZCCHC7 PTPRC RNF182 RBM38 KRT5 C1S FYB1 IFIT1 RCSD1 CHMP4C TMEM45A VIM ALDH1A3 TEAD4 SSH3 SERPINF1 CNN3 FOSL1 SEMA4A RAB13 FAM117A RAG1 QPRT AXL LAD1 ALDH3A1 AKR1C2 SACK1H BAG3 IRF6 TM4SF1 BNC1 P3H4 DUSP1 TJP2 ADAM9 C3 TESC ARRDC1 LAPTM5 CD3D EVA1A GRK3 TSPAN5 PRSS23 SPINT1 DLC1 SYTL2 HLA-DMB CA2 JUN TRIM47 CORO2A SOWAHC BAIAP2L1 FBXO32 ACTN1 BTK LITAF LYPD3 COL4A2 PLS3 KLF4 GRB7 AHNAK EHF PAWR PLEKHO1 LAT2 LOXL1 CXCL2 PALLD CXCL1 GIPC1 LAMA5 CAPG EDN1 SDC2 ALDH3A2 SFN EFNA1 RUBCNL PLBD1 CD109 RASEF TSPAN4 GATA6 RRAS WIPF1 ZNF22 RNF128 P2RY2 GPX2 ACAP1 SACK1B SOX9 LMNA TWIST1 CNTRL TSPAN13 SCARB2 ACSL5 RASSF2 IL1B PRKCB DSC3 GLCCI1 AHR BACE2 RHOD CTDSPL SH2D3A NFIB SIX4 TNNT1 MEF2C ITGB1 POGLUT3 MSANTD3 CYFIP2 LGALS3BP RFTN1 FCRLA KLK5 NIBAN3 SPRY2 CD59 SERPINH1 TRIB2 LLGL2 PTPN22 HVCN1 LAMC1 ANXA4 PYCARD DNAJA4 MND1 SLAIN1 SNX9 RAB38 RIMS3 PVRIG TUSC3 TUBB3 NRROS S100A2 DSG3 NQO1 HTRA1 GPRC5C TSPAN8 COL4A1 ITGB6 DCBLD2 CRABP2 SYTL1 SRPX2 GNA11 CSK IL20RB ZNF100 TRIP6 AKR1C1 ZNF750 CD27 ZNF165 TGIF1 CLEC2D DOCK10 PTPRM S100A14 GNG12 FAT1 CYFIP1 SAT1 GRAMD2B LDAF1 SNAI2 AGRN TMEM51 TMEM131L SCG2 PRKCH TNFRSF12A ANKRD1 MYB SOCS6 MBOAT2 SERPINB2 WWTR1 ID1 NHSL3 LCK PRKAG2 AFAP1 RHPN2 SLA KRT4 KRT13 CCN2 P2RY10 COL7A1 MYO1C CYP24A1 ELF1 TFAP2C PTPN12 ATP9A ARHGAP29 PMEPA1 MXRA7 F11R SHROOM3 KRT80 LAMC2 KHDRBS3 LAMB3 PLEKHA1 MLPH GRB10 ITGB5 SPINT2 CDH2 EPPK1 SLC67A1 TRIM22 LARP6 DHRS3 COL1A2 CRAT STAMBPL1 PHLDB2 LY6K MYLK COL8A1 FZD6 CALD1 LATS2 CAP2 CALB1 SGCE CASP4 THAP10 RGS16 FAT2 RAB20 MMP14 TBC1D10C CLDN4 PHLDA1 EPB41L4A CCND1 RFXAP FOXF2 SEMA3C WWC1 NTN4 METRNL TOM1L1 PLIN2 PLK2 ZEB1 S100A10 LEF1 ENAH CPE PSTPIP2 CCDC80 TP63 SRXN1 FUCA2 LDLRAD4 GNPDA1 DUSP2 FOXC1 DDX60 CHGA CCDC28B

Column: 41598_2025_23435_MOESM9_ESM.xlsx-GDSC_PDX_TCGA_EGFRi_EM_Cet_S2-Gene_Symbol; 41598_2025_23435_MOESM9_ESM.xlsx-GDSC_PDX_TCGA_EGFRi_EM_Cet_S4-Gene_Symbol
Genes (750): ANXA1 NQO1 SIX4 CSF2RB SPRY2 FCRLA FAM117A FGFR3 RNF128 MYO1B SRXN1 GRB7 SEMA3A CLEC2D SPRR1B RABGAP1L ALDH3A1 S100A7 CTDSPL ABLIM1 NECTIN2 FOSL1 SDC2 ICAM2 SGK1 P2RY2 OPTN ADA RAB20 DSP VIM IFIT1 FYB1 AGRN STAMBPL1 TMEM40 MATN2 ATF5 EMB ANXA3 C1orf116 LY6K PIK3CG AHNAK PSTPIP2 RHOV C1S S100A2 LTBR PPP1R26 EGR1 LUM GRHL1 MAP7 RFTN1 LSR ADGRA3 FERMT2 DPYSL3 SEMA3C ASPH LCP1 KRT81 RBM47 CORO2A PLEKHO1 AKR1C1 MARCKS CRYBG2 FCGRT RAI14 MYO1G DKK1 LMNA SGCE CDS1 EPS8 GNPDA1 QSOX1 ATP9A MB STC2 NCKAP1 PKP3 ZEB1 PIR NUP210 PDLIM1 PKP1 JAG2 KRT15 RAB13 FBXO32 PTPRC SERPINE2 PLOD2 WNT10A ITGA4 PKP2 ARRDC1 TESC SOX9 RASAL3 CXCL2 POPDC3 SULF2 SLA KLF5 LAMA3 PTGFRN DCBLD2 FAM114A1 ANXA6 SH2D3A MLPH COL17A1 RAB11FIP5 CHMP4C GPRC5A ZFP82 RRAGD PHLDA1 GALNT11 E2F2 GEM RAB34 DOCK10 PLCG2 TLCD1 KRT13 ARMCX2 FNBP1 BDNF CFAP251 ELF3 GPRC5C LRRC1 DDR1 UPP1 CDC42BPB KRT6A TMEM45A TRIB2 DSG2 APOBEC3G SERPINF1 EMP1 F3 RIMS3 FAT2 TMEM51 RGS16 ZNF165 RAB31 KLC3 DLC1 CDH2 CD109 FYN TWIST1 RAG1 PTPRF HVCN1 BATF ANKRD1 KRT6B RASEF GAS6 IRAG2 RAB38 ARHGAP29 EPB41L4A ELF1 MSANTD3 CD22 KRT5 PRSS16 TRIP6 PAPSS2 MITF IGLL1 CPE C19orf33 ID1 DUSP6 HSPA2 IRX2 AP1S2 DEF6 SERINC2 SERPINB1 SPINT1 ZBTB38 MBOAT2 BHLHE40 DOCK2 LAMB1 RFXAP C3 GRAMD2B CTSA CALB1 LGALS3BP SLC67A1 CNN3 LAT2 DNAJC12 ITGB6 LOX CKB RBM38 KDF1 FOXA1 CD276 LCK WWTR1 TRAF3IP3 PLPP3 PRKCZ IL13RA1 LAMB2 TLE1 LEF1 TNC TCF4 ACTN1 ITPRIPL2 CCDC28B ZCCHC7 TNFRSF11B MAPK13 C1R FZD6 ZNF92 MYB MID1 POGLUT3 STARD10 LRP11 NMU TFAP2C PDE7A AKNA PIMREG AKAP12 PDGFC SRPX2 DSC3 UACA RIPOR2 KCTD1 ZNF100 GNG12 SNAI2 BACE2 COCH EHF TMC4 NTN4 PCDH9 TP63 CEP15 INHBB EFNA1 ZNF107 SYTL2 AFAP1 EVI2B CLDN7 TACSTD2 CRY1 ENAH CBFA2T3 BLVRA ZNF750 LLGL2 ANO1 FOXQ1 FSTL1 TEAD4 PIK3AP1 RASSF2 NPDC1 JUN SERPINB6 ARHGAP4 LDAF1 BTG2 PLIN2 SCEL HACD1 PXDC1 EPS8L2 WIPF1 PVRIG SEMA4A TBC1D2 MUC20 ITGB2 SHROOM3 ARHGDIB BCAR3 CTNNA1 ST6GAL1 RAC2 ATP8B1 HOXB2 NR2F2 RCSD1 BMP4 FUCA2 RBFOX2 PRXL2A CD74 MPZL2 RNF182 ESRP2 GIPC1 LAPTM5 GBP6 INSM1 CD72 P3H4 MECOM LAMB3 LITAF GTF2IRD1 LY75 RGS20 PTPRM KRT14 GPNMB KRT17 CEMIP2 HMGB1 AXL TUBB3 TNFRSF21 DUSP4 MARVELD3 PHLDB2 SERTAD4 CNKSR3 TPM1 FARP1 SNX24 AHNAK2 LIMCH1 KLF4 PATJ MOCOS PMEPA1 SCARB2 ALDH1A3 DTX1 PLS3 KRT18 LGALS3 AVPI1 PTPN12 EPCAM LAMC2 PAWR TFPI NRN1 CSK TNNT1 TPBG ITGB5 CCDC80 SPATS2L CNTRL SLC43A1 BTK YES1 KLK8 TSPAN5 ALDH3A2 METRNL TUBA4A USP43 ADAM9 VAV1 DLK2 CHI3L2 EPPK1 KHDRBS3 CCN1 TUBB2A P2RY10 EXT1 ATAD5 HOOK1 SLAIN1 DUSP2 SORL1 ITM2A EGFR BNC1 DUSP5 CYP24A1 NT5E MXRA7 CYFIP1 EFEMP1 ITGA2 TJP2 PRKCB SDC1 HCLS1 TJP1 DOCK11 ANXA4 YAP1 CCND1 TGIF1 SH2D3C KRT23 TAF5 DHRS3 TUSC3 CDCP1 GSN HTRA1 COL7A1 NFKBIZ CD27 SQOR WWC1 FOS CHGA FRMD6 CRAT DDX60 GAS2L3 PLS1 NAV2 PNMA8A TAF4B PROSER2 CTHRC1 AHR PLK2 CHN1 SOCS6 GNAI1 TRIM47 HES6 MAP4K1 AMIGO2 SELL PTK2 TOM1L1 KRT4 DACH1 NCF4 GOLM1 ARHGEF10 FAT1 XDH CDH3 LYPD6B PRKCH TMBIM1 APP KLK5 COL6A3 SERPINH1 CEBPD MYOF PLAAT4 CAPN2 COL4A5 MTCL1 SUSD3 BAG3 PLEKHA1 GRK3 SACK1H FLI1 TMEM131L ST6GALNAC2 GULP1 PRKD1 ARHGAP30 ASAP2 SERPINE1 APOBEC3B MET PI3 ZNF22 ENC1 RUBCNL CAPG TGFBR3 TNFRSF12A PRKAG2 CCN2 TCEAL3 PLAU FAP BIK COL18A1 NIBAN3 FKBP10 GYPC TSPAN4 ACAP1 NUPR1 CD48 CADM1 CA2 SRPX SHTN1 LPXN RND3 NHSL3 HLA-DPB1 ITGB1 C1orf198 SNX9 SSH3 TM4SF1 MMP10 PLCL2 CASP1 NFIB FOXC1 SCG2 FERMT1 ACSL5 SFN CYFIP2 LIMA1 FBXO27 PTPRK GALNT18 CKAP4 FNDC3B RHPN2 CTSV LYPD3 EVA1A LOXL1 PYGL S100A16 CELSR1 PYCARD CXCL16 DENND2D MGAT4B SPINT2 MYO1C PLBD1 TGFB1I1 RIN2 PTPN22 SH2D4A RAB25 CTSS SERPINB2 IRF8 AJUBA FOXF2 TUBB6 DOCK8 S100A14 COL8A1 IL1B DUSP1 LGMN DSG3 ATP1B1 KRT8 LAMC1 JUP PALLD PYGB CXCR4 MICAL1 SACK1B MMP14 CTBP2 TRIM22 ME1 SH3PXD2B ABCC3 SLC44A3 CLDN4 ALDH5A1 CDH1 RRAS ITGAL AK4 MXRA5 LACTB2 CD59 HPCAL1 OSBPL1A PRAME SSBP2 VEGFC MFNG IL20RB LATS2 MAP1B LAD1 CALD1 F11R PLEK2 RUNX3 SYTL1 GNA11 SAMSN1 RNASE4 PRRG1 PAM FXYD3 CASP4 MND1 THAP10 ZNF462 SACS JAG1 FHL2 OAT SMARCA1 GALNT3 QPRT MMP7 MEF2C LGALS1 PLAT STEAP1 TSPAN8 BAMBI KRT80 SAT1 ST14 ARHGAP45 CD44 PPP1R13L THBS1 COL4A1 TSPAN13 ERP27 TIFA KRT7 HLA-DMB RAB32 TANC1 VSNL1 MIMS2 TINAGL1 PLOD1 NECTIN3 TANC2 GDF15 CD9 EPHA2 SNX7 DSC2 EDN1 ALDH1A1 FZD7 FOXE1 ARHGEF5 TEX19 NIBAN2 CELF2 ITGA6 APBB1IP KRTCAP3 TNFAIP8 S100A10 WLS FLNC LAMA5 P4HA2 PRSS8 PTPN6 FGD6 DCK COL4A2 MICALL2 ANK3 IFI16 DMKN CBR3 CTTN CD53 CAP2 GBP3 PRSS23 TGFBI DHX32 N4BP2L1 MISP TIMP2 SOWAHC DNAJA4 GCSAM IRF6 ERRFI1 INPP1 MGST1 GATA6 AKR1C2 PLSCR1 RHBDL2 RAB17 NRROS EAF2 PMP22 SYK SVIL BAIAP2L1 PAG1 KRT19 TBC1D10C GPX8 TSPAN6 LDLRAD4 CST3 PPARG CXCL1 TRIM2 ASPHD1 MYO6 IGF2BP2 RNF130 COL1A2 CD3D CORO1A GPX2 GLCCI1 ADM MYLK SDC4 CRABP2 ASS1 GRB10 RHOD IFTAP LARP6 DAB2 RHOBTB3 ADORA2B FN1 FERMT3
